Paper: PMC10874720
Source: Rummagene, which extracts columns of genes from supplementary tables. Genes are given as human symbols even where the study used another organism, and not in the table's order.

Column: main.nxml-Table_1-Splicing_factors
Genes (14): RBM20, RBM25, KHDRBS3, SRSF3, SRSF1, SF3B1, CELF1, QKI, RBM24, LUC7L3, SRSF10, SRSF5, MBNL1, CELF4
